Source: Rummagene, which extracts columns of genes from supplementary tables. Genes are given as human symbols even where the study used another organism, and not in the table's order.

Genes (7): IFNAR1, IRAK4, IRF7, MYD88, TLR7, TLR9, UNC93B1
Column: 41423_2024_Article_1167.nxml-Table_5-Unnamed_0

Paper: PMC11364676
